Paper: PMC11024856
Source: Rummagene, which extracts columns of genes from supplementary tables. Genes are given as human symbols even where the study used another organism, and not in the table's order.

Column: thnov14p2622s3.pdf-0-Antibody
Genes (10): ACRV1 ACSL4 DDX4 GAPDH GFRA1 GPX4 MT-CO2 PGK2 SIRT2 SYCP3
